Paper: PMC5766544
Source: Rummagene, which extracts columns of genes from supplementary tables. Genes are given as human symbols even where the study used another organism, and not in the table's order.

Column: 41598_2017_Article_19128.nxml--Human_1
Caption: To further analyse the remaining **3**  Syntenic genes that VGW was able to assembleNKX2-4SSNA1TRAPPC2LTUBG1ZNF142
Genes (5): ANAPC2 BCS1L GALNS RETREG3 XRN2

Column: 41598_2017_Article_19128.nxml--Human_2
Caption: To further analyse the remaining **3**  Syntenic genes that VGW was able to assembleNKX2-4SSNA1TRAPPC2LTUBG1ZNF142
Genes (5): NKX2-4 SSNA1 TRAPPC2L TUBG1 ZNF142
